Gene lists read by software from the paper's tables and supplementary files (Rummagene). Names were converted to human gene symbols, whatever the organism studied; row order is not kept.

Genes (5): VIP, ATP8A2, NPY, TFF2, OCA2
Column: BMRI2016-2056786.nxml--Neuromediator

Paper: PMC5223010
